Gene lists read by software from the paper's tables and supplementary files (Rummagene). Names were converted to human gene symbols, whatever the organism studied; row order is not kept.

Genes (38): ACSL4, ADAMTS2, ADAMTS9, ADCY2, AVPR1A, CACNA1D, CACNA2D1, CALB1, CHRM5, CNKSR2, EFNB2, GABRG1, GABRG3, GNA11, GPR176, GRIA2, GRIK2, JAZF1, KCNC2, KCNS2, MC5R, OPRM1, PCSK1, PDE1C, PGR, PRLH, PRLR, PTPN5, PTPRR, QDPR, SCD5, SCN2A, SEC61A2, SEMA5A, STXBP3, VIPR2, VTI1A, YWHAB
Column: 12864_2019_6043_MOESM14_ESM.xlsx-TableS14-Supplementary_table_14_List_of_highly_connected_module_genes_in_hypothalamus_that_have_at_least_one_connection_degree_in_the_PPI_network
Caption: each module significantly associated with the treatments showed that all the genes (Additional files **14**)  Table S14. List of highly connected module genes in hypothalamus that have at least one connection degree in the PPI network. (XLSX 42 kb)

Genes (308): AARSD1, ACAT2, ACO2, ACSF3, ACSS2, ACTL6B, ADAP1, ADCK1, ADSL, AGRN, AHCYL2, AKR7A2, AMBRA1, ANKRD13B, ANKRD9, AP1B1, AP3S2, APH1A, ARFGAP2, ARHGAP44, ARHGEF2, ARL6IP4, ARMC6, ATAD3A, ATF4, ATF6, ATG101, ATG4B, ATP13A2, ATP5F1A, ATP5F1B, ATP5F1D, ATP5MC3, ATP5ME, ATP5MF, ATP5PF, ATP5PO, ATP6V0B, ATP6V1B2, AXIN1, BACE1, BAG4, BCAN, BCAT1, BCL2L1, BECN1, BNIP3, BRD4, CACYBP, CARNS1, CBX1, CCDC12, CCS, CCT3, CCT4, CCT6A, CDC34, CDC37, CDC42EP4, CDK5, CHD8, CHMP1A, CHTOP, CIAO3, CIAPIN1, CLK3, CLPB, CLTA, COA7, COL1A1, COL2A1, COPA, COPB2, COPS7A, COX4I1, COX6C, COXFA4, CRTC2, CS, CSNK2A1, CSTF2, CYP27A1, DAPK3, DBNL, DCTN2, DDB1, DDIT4, DERL2, DIABLO, DIRAS1, DMAC2L, DMTN, DNAJA1, DNAJC8, DNPEP, DNTTIP1, EDF1, EEF1D, EFTUD2, EI24, EIF3I, EIF3L, EIF4A3, EIF4B, ELAC1, ENTPD4, EPN3, ERLEC1, FAM162A, FARSA, FARSB, FBXO21, FCHO1, FEN1, FH, FLII, FOXRED1, FXYD2, GET4, GFM1, GFUS, GLCE, GLRX3, GLUL, GNAI3, GNL2, GOLGA2, GOT1, GOT2, GPD2, GPKOW, GPN2, GPX4, GRHPR, HADHA, HAGH, HDAC7, HDHD3, HEXA, HEXD, HSPA8, HSPA9, IDH3G, IK, ILKAP, IMMT, IMPDH2, KARS1, KCNAB2, KCNH2, KLHL25, LDHB, LIG3, LIMK1, LMAN2, LRCH4, LRRC42, MAP2K5, MAP3K11, MAP3K12, MAT2A, MDH2, MPC2, MRPL12, MRPL18, MRPL2, MRPL37, MRPL45, MRPL51, MRPS14, MRPS18A, MRPS23, MRPS34, MTMR3, MYH10, MYO18A, NAAA, NAGLU, NARS1, NDEL1, NDOR1, NDUFA12, NDUFA7, NDUFA9, NDUFAB1, NDUFB10, NDUFB9, NDUFS3, NEFH, NFIC, NMD3, NMRK2, NOP56, NSFL1C, NUCLEOLIN, OGDH, PAFAH1B2, PAK4, PDE5A, PDHA1, PGK1, PINK1, PIP4K2C, PKM, POLR2H, POLR2L, PPA1, PPID, PPM1D, PPP1R10, PPP4C, PPT1, PRPF19, PRPF3, PRPF40A, PSMA3, PSMA5, PSMB2, PSMB3, PSMC1, PSMD13, PSMD3, PSMF1, PTGES2, PTPN23, PUF60, PYCR3, R3HCC1, RAB33A, RBBP4, RBM14, REXO1, REXO2, RFC5, RHOBTB2, RIOK2, RMDN3, RNF126, RPL17, RPL22, RPL22L1, RPL30, RPL35A, RPL36, RPLP2, RPRD2, RPS8, RSRP1, RXRA, SEC23B, SEC61B, SEPTIN8, SF3A2, SIPA1L3, SIRT5, SLC25A5, SLIRP, SMARCA4, SMARCB1, SNRPA1, SNRPE, SNW1, SPHK1, SRSF7, SUGP1, SV2A, SYT11, TAF11, TAF7L, TARS2, THAP4, TIMELESS, TIMM44, TKFC, TKT, TOMM22, TPI1, TPM3, TPP1, TPR, TRAPPC2L, TRAPPC4, TRIM2, TRIM28, TSC22D3, TUBG1, UBA1, UBXN6, UGP2, UQCRFS1, USP19, USP48, USP5, VAC14, VAV2, VDAC3, VPS25, VPS45, VPS4A, WDR55, WEE2, WIPF2, XYLB, YARS1, ZFAND5, ZFPM1, ZMAT5, ZNF638
Column: 12864_2019_6043_MOESM14_ESM.xlsx-TableS14-Unnamed_4

Genes (583): ABAT, ABHD3, ABI1, ABLIM2, ABRAXAS2, ACER2, ACSBG1, ACSL3, ACTR2, ADGRA1, ADGRL2, AFTPH, AGPAT5, AGPS, AKAP11, AKAP7, ALCAM, ALG10, AMD1, AMN1, ANKIB1, ANKRD44, ANKRD46, ANO5, AP1M1, AP2A2, APBA1, APBB2, API5, APPL1, AQP9, ARGLU1, ARHGEF7, ARL14EP, ARL15, ARL4A, ARL6IP1, ARMC1, ARPP19, ASPH, ATAD2B, ATF2, ATG5, ATP11A, ATP2A2, ATP6AP2, B4GALT6, BABAM2, BBX, BCAP29, BCL2, BCL7A, BICD1, BIN1, BLOC1S6, BMPR1A, BMPR2, BNIP3L, BPNT2, BRI3BP, BRMS1L, BTBD1, BTBD9, BTF3, CAB39, CACUL1, CADM2, CALCRL, CALM1, CALM2, CAMKMT, CAMLG, CANX, CAPZA2, CBLB, CBX3, CCNC, CCND1, CCNK, CCNY, CD47, CDC42EP3, CDC73, CDK17, CDK2AP1, CDK6, CEBPG, CELF2, CEP128, CERS6, CETN3, CHMP1B, CHRM3, CLCN3, CLCN4, CLOCK, CLPTM1L, CLVS2, CNEP1R1, CNIH1, CNOT6, CNOT7, CNTN1, CNTN5, COMMD6, COPS2, CPE, CPEB2, CPEB3, CPEB4, CPNE3, CPSF6, CREB5, CRK, CSE1L, CSNK1D, CTDSPL, CTSZ, CUL5, CYBRD1, CYP7B1, CYRIA, CYRIB, DAP, DBT, DCLK1, DCLK3, DCTD, DCUN1D1, DCUN1D3, DCUN1D4, DDX3X, DEGS1, DGCR8, DIAPH2, DMD, DMXL2, DNAJB9, DNAJC15, DOCK4, DSTN, DTNA, DYNC1LI1, DYRK2, EEF1E1, EGLN1, EIF1AX, EIF1B, EIF4E, ELAVL2, ELOC, ELOVL4, ELOVL5, EMSY, ENAH, EPAS1, EPS15L1, ERO1B, ETNK1, EXOSC8, FAF1, FAM76B, FBXL4, FBXO30, FBXO8, FCHO2, FEZ2, FIG4, FIGN, FLRT2, FMR1, FNIP2, FRS2, FXN, FYN, GABRA1, GABRA2, GABRA4, GALNT1, GCLM, GDF2, GGH, GHITM, GJA1, GLRX5, GLS, GMFB, GNAI1, GNAQ, GNB1, GNS, GOLPH3, GOLT1B, GORASP1, GPM6A, GPM6B, GPR180, GPR85, GTF2A1, GTF2H3, GTF2H5, GUCY1B1, GULP1, HCCS, HEATR3, HECA, HECTD2, HIPK3, HMGCR, HMGN3, HNRNPH3, HS2ST1, HTATSF1, IGF1, IL6, IMPA1, ING1, INO80D, INPP4A, INSIG1, IPO8, ISCA1, ITGB8, JAK2, KBTBD8, KCNG1, KCNN2, KDSR, KIAA1958, KITLG, KLHL1, KLHL15, KLHL2, KNDC1, KPNA3, KRAS, LACTB2, LAMP2, LATS1, LCORL, LETM1, LGI1, LGR4, LIMS1, LIN28B, LMAN1, LOX, LPIN2, LRCH1, LRRC28, LRRC8B, LRRC8C, LUC7L3, LYPLA1, MAEA, MAN1A1, MAP3K2, MAP3K7, MAPK1, MAPK9, MAPRE1, MBNL2, MBNL3, MBOAT2, MBP, MBTD1, MCFD2, MED30, MIB1, MITD1, MLC1, MMP16, MOB4, MPLKIP, MRPL15, MSH4, MTA3, MTDH, MTF2, MTM1, MTMR6, MTMR7, MTPN, MYCN, MYEF2, MYO5A, NAA50, NAAA, NALCN, NAMPT, NAP1L1, NAPG, NCKAP1, NCOA2, NCOR1, NDFIP2, NDUFB1, NDUFS4, NDUFV2, NEK6, NEK7, NELFA, NENF, NHLRC1, NHLRC2, NKD1, NLGN1, NLK, NOL10, NOVA1, NPEPPS, NR2C2, NRCAM, NRSN1, NSL1, NTRK2, NUDT7, NUSAP1, NXT2, OMG, OSTF1, OSTM1, PACSIN2, PAIP1, PALS1, PARG, PARP11, PAXBP1, PCID2, PCMT1, PDE12, PDE7A, PDGFA, PDGFD, PDHX, PDK1, PDP1, PDPK1, PDS5B, PEX13, PEX2, PFN2, PHF10, PHF6, PIK3CA, PIK3R1, PIP4P2, PKIA, PLA2G12A, PLEKHA3, PLEKHM3, PMS2, PPM1A, PPM1B, PPP1CB, PPP1R2, PPP2CA, PPP2R5C, PPP2R5E, PPP3CB, PPP3R1, PREX2, PRKACB, PRKAR2A, PRKAR2B, PRKCE, PRKCZ, PROM1, PROX1, PRTFDC1, PSEN1, PSMA4, PTBP2, PTDSS1, PTP4A1, PTPRZ1, QKI, RAB11FIP2, RAB11FIP4, RAB12, RAB18, RAB1A, RAB21, RAB2A, RAB31, RAB33B, RAB3C, RAB8B, RABGGTB, RAD21, RALA, RALYL, RAN, RANBP3L, RAP1B, RAP2C, RAPGEF4, RAPGEF5, REEP5, REPS1, RER1, RFK, RFX3, RGS17, RHOB, RHOQ, RICTOR, RNF13, RNF138, RNF144A, RNF149, RNF150, RNF170, RNF4, RO60, RPRD1A, RRAGD, RRM2B, RWDD4, SACM1L, SAR1B, SCG3, SCG5, SCYL2, SDC2, SEC62, SEH1L, SEPSECS, SEPTIN7, SERINC3, SETD7, SFT2D2, SGCB, SGCZ, SGPP1, SH3RF1, SHC3, SIAH1, SKIL, SKP1, SLC12A2, SLC15A2, SLC16A7, SLC1A1, SLC1A2, SLC25A16, SLC25A32, SLC25A46, SLC2A3, SLC30A10, SLC30A7, SLC30A9, SLC35F5, SLC38A1, SLC39A12, SLC39A9, SLC67A2, SLC71A1, SLC7A11, SMARCA1, SMIM14, SMN1, SMURF2, SNAP29, SNAP91, SNRPD3, SNX13, SNX9, SOCS5, SOCS6, SORBS2, SOX5, SP4, SPAG9, SPAST, SPC25, SPIN1, SPOCK3, SPOPL, SPTLC1, SPTSSA, SREK1, SRGAP1, SSR1, ST13, ST6GAL2, STAM, STEAP2, STRN3, STS, STX16, STX7, STXBP5, SUB1, TBC1D2B, TBC1D5, TBL1X, TBL1XR1, TBPL1, TCEA1, TENT2, TENT4B, TGDS, TGFB2, TGFBR1, TGFBR3, TGFBRAP1, THNSL1, TIAL1, TIPRL, TLN2, TM9SF2, TMED7, TMEM185A, TMEM64, TMEM9B, TMPO, TMTC3, TMX3, TNKS2, TNS3, TP53INP1, TPM1, TPPP, TRA2A, TRAK1, TRAM1, TRAPPC10, TRAPPC2, TRIM23, TRRAP, TSLIG3B, TSPO, TXNL4B, TXNRD2, U2AF1, UBE2B, UBE2D3, UBE2G1, UBE2L3, UBE2N, UBE2V2, UBP1, UCHL3, UFM1, UGCG, UGGT1, UNC119, UNC79, USP12, USP33, USP46, VASP, VMA21, VPS36, VPS39, VTA1, WASL, WDR20, WDR48, YAF2, YEATS4, YME1L1, YPEL1, YY1, ZBTB14, ZBTB2, ZBTB33, ZCRB1, ZDHHC17, ZFAND4, ZFAND5, ZFAND6, ZFR, ZFX, ZMIZ1, ZMPSTE24, ZMYM2, ZMYND11, ZMYND8, ZNF148, ZNF639, ZRSR2
Column: 12864_2019_6043_MOESM14_ESM.xlsx-TableS14-Unnamed_8

Genes (15): ADD1, AIFM3, ALAS1, CBS, CNDP2, CYP46A1, DARS1, EPRS1, FGGY, GJC1, IDH3A, INF2, NR1D1, NSD2, SUCLG1
Column: 12864_2019_6043_MOESM14_ESM.xlsx-TableS14-Unnamed_12

Genes (8): ATG13, CALN1, CAMK2G, GATA2, PHKB, RHEB, RUNX1, RYR2
Column: 12864_2019_6043_MOESM14_ESM.xlsx-TableS14-Unnamed_16

Genes (10): GART, MAGT1, P4HB, PCNA, PDIA6, PSMC1, RPN2, SEC61B, UBA1, UBA7
Column: 12864_2019_6043_MOESM15_ESM.xlsx-TableS15-Unnamed_4
Caption: module significantly associated with the treatments showed that all the genes (Additional files 14, **15**)  Table S15. List of highly connected module genes in liver that have at least one connection degree in the PPI network. (XLSX 13 kb)

Genes (9): CPLX1, ELAVL4, GAD2, GAP43, KCNQ2, MAP1A, MAP1B, NRCAM, SNAP25
Column: 12864_2019_6043_MOESM15_ESM.xlsx-TableS15-Unnamed_8

Genes (6): ADH1A, ALDH8A1, ECPAS, PER2, PER3, UBE3C
Column: 12864_2019_6043_MOESM15_ESM.xlsx-TableS15-Unnamed_12

Genes (15): BCL2L1, BHLHE40, EEF1A1, EIF3F, HSP90AB1, HSPA4, IL6ST, NAAA, NR1D2, P4HA1, P4HA2, RPL5, RPS4X, SLC11A1, SQSTM1
Column: 12864_2019_6043_MOESM15_ESM.xlsx-TableS15-Unnamed_16

Genes (49): ARHGAP25, BTK, CBLB, CCL21, CCL4, CCND1, CCR5, CD14, CD2, CD44, CD80, CD83, CREB1, CYBB, DOCK2, FYN, GNAI2, GNB1, GRAP2, HCK, IL10RA, IL18, IRF8, ITGA4, ITGB2, LAPTM5, LCP1, LCP2, LYN, MSN, MYO1F, NCF1, NCF4, PIK3CD, PIK3CG, PLA2G4A, PLEK, PTPN6, PTPRC, RAC2, RHOG, RHOQ, SLA, SPI1, SYK, TLR4, TNFRSF1A, VCAM1, VIM
Column: 12864_2019_6043_MOESM15_ESM.xlsx-TableS15-Unnamed_20

Genes (5): AP1S3, CTPS2, GTF3C6, NECAP1, POLR3B
Column: 12864_2019_6043_MOESM15_ESM.xlsx-TableS15-Unnamed_24

Genes (80): AP3S1, ARAP2, ARHGAP10, ARL4A, AVL9, AZI2, BMS1, BTF3L4, CCNC, CCNG1, CCZ1, CDC42, CHEK2, CLIP1, COG6, CUL3, CYB5R4, DCUN1D4, DNAJC2, E2F6, EBAG9, EEA1, EXOC2, EXOC3, EXOSC8, GCLC, GOLGB1, GRAP2, HAUS8, HECW2, HNRNPAB, HSP90AA1, HSPA4L, HSPD1, IGF2R, IRS2, KBTBD2, KGD4, KIF14, KIF20B, KRR1, L3MBTL3, LRP2, MAPRE1, MED6, MON2, MPHOSPH10, MPHOSPH6, MRPL14, MRPL22, NOP58, NPM1, NSMCE2, NUP37, PAIP1, PDCD10, PER3, POLR1D, POMP, PPIG, PSMA4, PSMC1, PSMD12, RDX, RHOA, RHPN2, RRN3, SENP7, SKP1, SLU7, SOD2, TAF1D, TBC1D22A, TCP1, UBA3, UBE2L3, UBE2V2, UCHL5, VPS36, VTA1
Column: 12864_2019_6043_MOESM16_ESM.xlsx-TableS16-Supplementary_table_16_List_of_highly_connected_module_genes_in_ovary_that_have_at_least_one_connection_degree_in_the_PPI_network
Caption: significantly associated with the treatments showed that all the genes (Additional files 14, 15, **16**)  Table S16. List of highly connected module genes in ovary that have at least one connection degree in the PPI network. (XLSX 100 kb)

Genes (714): A4GALT, AACS, ABCB5, ABCC8, ABHD2, ABI1, ABTB1, ACADL, ACAT1, ACLY, ACO2, ACSBG1, ACTR3B, ADAD1, ADAMTS18, ADAP1, ADGRV1, ADI1, ADRM1, AFF1, AFG1L, AFG3L2, AGBL1, AGK, AGPAT1, AGXT2, AHCY, AHSA1, AIMP1, AKAP6, AKR1A1, AKR1B1, AKTIP, ALAS1, ALDH2, ALG11, ALG13, ALK, ALS2, AMD1, ANAPC10, ANKRD1, ANKRD27, ANKRD49, AP1G1, AP2M1, AP3M2, APLF, ARCN1, AREG, ARF1, ARFGAP2, ARFRP1, ARG2, ARHGAP12, ARHGAP24, ARHGEF3, ARHGEF4, ARIH2, ARPC5L, ARPP21, ASF1A, ATG3, ATG4A, ATOH7, ATP6V0D1, ATP6V1A, ATP6V1B2, ATXN10, AURKA, BAG2, BCAS2, BCCIP, BFAR, BIRC5, BIRC7, BLNK, BMP2K, BNIP1, BOLL, BRD7, BRD8, BRDT, BRIP1, BTBD3, BTG4, BTRC, BUB1, BUD31, CAMK2D, CAPSL, CBR1, CCDC77, CCDC88A, CCNB2, CCNE1, CCNE2, CCT3, CD9, CD99L2, CDC25A, CDC34, CDC37L1, CDC7, CDCA2, CDK11A, CDK7, CDYL, CENPI, CENPM, CENPP, CEP350, CEPT1, CERKL, CETN3, CFH, CFTR, CHD4, CHKA, CHMP5, CHPT1, CIAPIN1, CIB2, CIT, CKB, CKS2, CLDN1, CLIC5, CLK4, CNDP2, CNOT10, CNOT11, CNOT2, CNOT4, CNTN3, CNTN5, CNTNAP2, COA7, COP1, COPS8, CPSF3, CRHBP, CSNK1G3, CSNK2A1, CTNND2, CUL1, CYB5R3, DAZL, DBF4, DBH, DCAF4, DCAF5, DCLK3, DCLRE1A, DDX1, DDX4, DDX43, DDX47, DDX59, DEGS1, DGKB, DGKD, DHDDS, DHRS3, DISC1, DLG2, DLGAP5, DNAH1, DNAI4, DNAI7, DNAJA1, DNAJA4, DNAJB9, DNAJC12, DNAJC19, DNAJC7, DNAJC8, DND1, DNTT, DPCD, DRG1, DTNA, DUS1L, DUS2, DYNC1LI1, DYNLL2, EEF1B2, EEFSEC, EFHC1, EIF2S2, EIF3E, EIF3L, EIF4E, EIF4E1B, ELAVL4, ENO1, ENPP4, EPB41L4B, EPHA4, EPHX1, ERC1, ERC2, ERH, ESRP1, ESRP2, ETFDH, ETNK1, EXOC7, EXOSC3, EXOSC9, EYS, F2RL1, FABP5, FABP7, FAM3C, FANCB, FANCL, FARSB, FBXL3, FBXO11, FBXO25, FBXO32, FBXO43, FBXO6, FBXO7, FHIT, FIGN, FKBP6, FRMPD4, FRRS1, FSD1L, FXR1, GADD45G, GALNT18, GALNTL6, GDF9, GDPD1, GHRH, GID4, GLRX3, GMNN, GMPS, GNA13, GNAZ, GOLGA5, GOSR1, GPAM, GPBP1, GPBP1L1, GPC6, GPI, GPRC5A, GPS1, GRAMD1C, GRIA2, GRID2, GRPEL1, GRPEL2, GSTA4, GTF2A1L, GTF2E1, GTF3C6, GTSE1, H2AZ1, HABP4, HADH, HAT1, HAUS1, HAUS6, HCRTR2, HDAC11, HDAC9, HERPUD1, HHATL, HID1, HMGB3, HORMAD2, HSD17B7, HSF2, HSPA9, HSPBAP1, HSPH1, HTATSF1, HYKK, IDH3A, IFRD1, IFT54, IFT57, IGF2BP3, IGSF5, IK, ILKAP, INO80C, INSIG2, INTS10, INTS8, INTS9, ITIH4, ITSN2, JAG2, KARS1, KAT6B, KCMF1, KCNH1, KCNH8, KCNK1, KCNK17, KCNS2, KIAA1217, KIAA1671, KIF18A, KIF20A, KIF2C, KIF4A, KIFAP3, KLF15, KLHL8, KMT5A, KPNA2, KPNA7, LACTB2, LCMT1, LCT, LDHA, LEMD2, LHX8, LIN28B, LMBR1, LONRF2, LOXHD1, LPIN1, LRAT, LRRC20, LRRC28, LRRC8A, LRRN1, LSM14B, LSM3, LSM6, MAD1L1, MAK, MAP2K4, MAP3K15, MAP7D2, MAPK13, MAPK8, MASTL, MBP, MCF2, MCM8, MCM9, MCMBP, MCTS1, MED10, MED31, MED7, MGME1, MID1, MKKS, MKLN1, MLF1, MOB2, MOCOS, MORC3, MOS, MPPE1, MRPL19, MRPL30, MRPL39, MRPL42, MRPL47, MRPS10, MRPS23, MRPS5, MRPS9, MTG2, MTHFD2L, MTMR10, MTNR1A, MTOR, MTTP, MUC5AC, MYH15, MYPN, NABP1, NANOG, NANOS1, NASP, NDST2, NDUFA10, NDUFA9, NDUFAF4, NDUFS1, NEDD9, NEK11, NEK2, NIF3L1, NIPSNAP2, NMB, NME7, NMRK2, NOBOX, NR1D2, NRG4, NSF, NSMCE1, NUBPL, NUDT13, NUDT9, NUP50, NUP93, OAZ2, OBSCN, OGDHL, OGFR, ORC5, OXNAD1, P4HA1, P4HA2, P4HB, PABPC4, PABPN1L, PACSIN3, PAFAH1B1, PAH, PAK1, PAK1IP1, PAK6, PARD6B, PARPBP, PATL2, PCCA, PCCB, PDCD5, PDE11A, PDE4DIP, PDHA1, PDHX, PDP1, PDP2, PDZD11, PECR, PFKFB2, PFKFB4, PGK1, PGM2, PHACTR3, PHPT1, PICALM, PJA2, PLA2G4E, PLA2G4F, PLCB2, PLD5, PLEKHM3, PLIN3, PLPP1, PLS1, PMS1, PNPT1, POF1B, POLR3B, POMGNT2, POP1, PPFIA1, PPFIBP2, PPIF, PPP1R3B, PPP2CA, PPP2R2A, PPP2R2C, PPP2R2D, PPP2R3C, PPP4R2, PRDX1, PRKCD, PRKN, PROM1, PRORP, PROX2, PRPS1, PSMB1, PSMC6, PSMD11, PSMD7, PSPH, PTCD1, PTGES, PTPN5, PTPRE, PTTG1, PTTG1IP, RAB11A, RAB20, RAB21, RAB30, RAB3B, RAB3GAP2, RAB3IP, RAB5C, RAB7A, RAB9A, RABEPK, RABGEF1, RAD1, RAD18, RAD23B, RAD54L, RAN, RANGAP1, RARS1, RASEF, RBBP8, RBFOX1, RBM17, RBMX, RDH10, RFC1, RFC4, RGS6, RIC8B, RIMBP2, RIMS1, RIOK1, RIOX2, RLIM, RNASEH1, RNF138, RNF17, RNF2, RNF34, RNF8, RP1, RPAP3, RPF1, RPS6KA1, RRM2, RRP7A, RSL1D1, RSPH1, RTN4, RUFY1, RWDD3, RYR2, SASS6, SCAPER, SCARB1, SCN2A, SCN5A, SDCCAG8, SDE2, SDHA, SEH1L, SENP5, SENP6, SERHL2, SERPINB6, SERPINI1, SETX, SFI1, SFMBT2, SGK2, SGPP2, SH3BP5, SH3GLB1, SHOX, SHQ1, SI, SKA3, SLC18A2, SLC25A33, SLC25A5, SLC26A7, SLC67A1, SLC6A13, SLCO1A2, SLCO6A1, SMARCB1, SMC1B, SMG1, SMG6, SMN1, SMNDC1, SMPX, SNAP23, SNAP91, SNAPC1, SNW1, SPDL1, SPICE1, SPSB4, SPTAN1, SQSTM1, SRBD1, SRP54, SRP72, SRPK1, SRSF10, SSTR2, SSX2IP, STIL, STON2, STRADA, STRAP, STXBP3, SUDS3, SULF2, SUMO1, SWT1, SYCP2L, SYT16, TACC3, TADA1, TAF1A, TAF4, TAFA4, TAMM41, TAX1BP3, TBC1D23, TBC1D7, TBPL2, TBXAS1, TCEANC, TCF20, TDP1, TDRD1, TDRD12, TDRD6, TDRD9, TERT, TESK2, TFB1M, TFCP2L1, TG, TGDS, THSD7A, TICRR, TJP2, TMEM126A, TMEM132D, TMEM69, TMOD1, TNFRSF1B, TNIP2, TNNI3K, TOP1MT, TP63, TPI1, TPX2, TRAF3, TRDMT1, TRHDE, TRMT1L, TRMT6, TRNAU1AP, TSPAN32, TTC29, TTF2, TTK, TTN, TUBB6, TXN2, TXNL4B, UBA2, UBE2I, UBE2Q1, UBE2Q2, UBE2T, UBE2V1, UBN2, UFD1, UGT8, UNC13C, UPB1, USH1C, USP37, USP4, USP40, USP54, UTP11, UTP6, VAT1L, VDAC3, VLDLR, VPS18, VPS26A, VPS29, VPS33A, VPS35, VPS8, VRTN, VWA2, WASF1, WDFY2, WDR43, WDR48, WDR75, WDR82, WEE2, WRAP73, YBX3, YME1L1, YWHAQ, ZC3H14, ZDHHC7, ZFAND2A, ZFAT, ZFYVE28, ZNF143, ZNF385B, ZNF536, ZNF622, ZP2, ZUP1
Column: 12864_2019_6043_MOESM16_ESM.xlsx-TableS16-Unnamed_4

Paper: PMC6720064 (part 1 of 2)
